Paper: PMC9797602
Source: Rummagene, which extracts columns of genes from supplementary tables. Genes are given as human symbols even where the study used another organism, and not in the table's order.

Column: Table_1.xlsx-Sheet1-Table_S1_DEGs_between_high_immune_score_group_and_low_immune_score_group
Caption: to immune score, 1557 DEGs (494 genes up-regulated, and 1063 down-regulated) were obtained ( **Supplementary Table S1**)  DEGs between high immune score group and low immune score group  Click here for additional data file
Genes (794): HSPA4L, CTLA4, TTC39A, SLAMF1, KIF12, HOXA13, MAP7D2, MMP9, PYCARD, RHPN2, FBXW12, EDN2, ABHD1, BLVRB, C1QTNF3, VAMP8, IGSF9, SLC30A2, MEGF11, DNA2, CYP2S1, DENND1C, HLA-DQB2, XCL2, FPR1, ACP5, GP9, XAGE5, GGTA1, TCEAL6, TNFSF14, APOC1, PLEKHG4, LIPG, STAC2, CSF2RB, S1PR4, SIRPG, BIRC3, HCST, OPRD1, ZFR2, SIT1, LGALS7B, HIGD1C, PAGE5, ADAP2, FAM131C, KIF1A, ATP2B2, WNT10B, XKR5, BTBD17, MYO3B, SIGLEC14, CD2, MASP2, IL2RG, PIK3AP1, OAS2, GPR142, GPR34, VAV1, LGALS9, ZBED6, FERMT3, PRRG3, CD300LB, GJA4, FGFR2, MKX, WDFY4, TMEM184A, NPPA, JAKMIP3, RASEF, MYC, DDN, SCRG1, LILRB4, IFI30, HSPB8, SIRPB2, IL17RB, ZNF711, TMTC2, CXCL11, GLI1, GZMK, ABHD12B, PDZRN3, PCDHGC5, CDKL1, TLR7, GBP4, RETN, MEIS2, PRKG2, KCNQ4, LILRA2, CYP51A1, NME9, ADCY1, SRGN, SLAMF8, SCD, CIITA, SP140, CD3E, CD300C, ALOX5AP, CD40LG, CD69, ZNF521, TLR1, S100A8, ITGAL, PIK3R5, ISG15, GPSM2, CDC42BPG, BACH2, TLR4, TLR8, TRIM9, FPR3, BCL2L10, PTPN7, HLA-DQA2, CAPN14, BEGAIN, SIGLEC12, CDCA2, HYDIN, AUTS2, C3orf70, PTCH1, CASZ1, PRRT4, ITGB2, IFI27, CXCR3, RBM47, GAD1, CSDC2, PCDHGA9, LILRA5, CSPG5, ARHGDIB, SIGLEC9, NCF1, CYP3A5, SRPK3, NANOS1, RUFY4, PRSS50, EVI2B, TRPV3, CD72, ACAD11, KCNH3, CALHM6, RTN4R, COL24A1, SLC37A2, CYP46A1, PTPRC, USP6, LAPTM5, IFI6, ASCL5, WWP2, DMBX1, PPFIA4, DEFB131B, CYBB, NKX3-2, OSBP2, VMO1, GZMH, ABCC2, CLDN18, IGFBP5, C3AR1, POPDC1, TDRD12, PITPNM3, IDO1, AFF2, SPATA21, PDE6C, FCER1G, IRF8, CD74, SIGLEC10, FABP4, GRTP1, GRM4, WNT11, NKG7, CD84, SCIMP, HLA-DRB1, PF4, BNIP3, RPS6KA5, CACNA1G, COL9A1, RGS1, PRUNE2, GPR84, GFAP, PPBP, TRIM22, BHLHE41, TBX4, CLCN5, HAVCR2, SELL, CTSS, LYZ, NTRK3, RGS10, LILRB5, GRIK4, JAML, LTB, KLHL6, ALOX5, ITGAX, IQCH, IGSF21, PCDHGA4, LPAR3, TERT, IL27, PDE1B, C12orf71, CHRM4, ARHGAP30, PCDH9, GIMAP8, CDON, HAND2, GPR174, SLCO5A1, CD28, INSYN2A, CCL2, ANGPTL7, PDK1, NEUROG2, LRRC25, NELL1, IL1B, MSR1, HSD17B13, WAS, CD37, MED12L, ST14, OCSTAMP, GRAMD2A, CD79A, ADAM11, LRRN4CL, PDE4C, LTBP2, SYDE2, AHNAK2, MYO1G, BST2, KCNMA1, NR5A1, PTAFR, TTLL7, SAMSN1, TYMP, TREM2, PRKCA, ADAMTS18, SPI1, CFAP95, SIGLEC11, NT5DC3, IFITM1, MS4A14, HMOX1, PMAIP1, KLHL41, CLEC3A, TNFSF13B, HOXA6, FGFBP2, RND2, NTSR1, KBTBD13, FCGR3A, JPH1, PRB4, SASH3, OGDHL, ZNF490, SIGLEC15, TIAM2, SH2D1A, MBP, CSF1R, ABI3, TYROBP, LCK, AKNAD1, RDH10, IL10RA, IRF5, CFI, MPEG1, CSF1, SNX20, RAB4B, SMIM5, AOAH, EYA4, NRROS, FYB1, BEND5, TRPM2, DOK7, ECSCR, RYR3, OSCAR, SLC2A1, CHDH, HK2, AMN, PCDHGC4, PILRA, FAAH, CASP1, FGFR4, BEST4, NPW, GIMAP1, IFI44L, MPP7, RBP4, RAB26, LAG3, MKI67, TRIM29, HAMP, USP2, PTPRT, BAIAP2L2, NTN3, FCER2, STAB1, NCR3LG1, CIART, PSTPIP1, CHD5, HK3, GNGT2, SIGLEC7, GAPT, GRB14, TUFT1, SLC16A12, GIMAP7, MNS1, GTSF1, RGS18, KLHL11, LPAR5, SEMA6C, TENT5C, PYHIN1, ZAP70, MLXIPL, ZC3HAV1L, PPM1E, OSM, RAC2, PROM1, CD53, MRC1, ERBB3, TNFSF10, CD3G, RTEL1, KIF26A, PSMB9, APOBEC3A, EPHB2, TNFRSF11A, ADAM33, MAGEB2, ABTB3, CCL5, CD247, SLCO2B1, VSIG4, CD14, COCH, CCL4L2, CCL3, CACNA1B, SECTM1, ICA1L, TFEC, NECAB1, CA9, SP5, PCDHGB3, CARMIL3, C1orf21, SELPLG, FNDC8, USP37, EFCAB7, C1QC, CXCL10, USH1G, LRIG3, USH1C, COLGALT2, HLA-DPB1, GPBAR1, UBE2L6, USP50, HLA-B, FLG, FGF11, SCUBE2, TIGIT, HSD3B7, GPIHBP1, APOL3, DEPDC4, POU4F1, C8orf88, LILRA1, CCDC74A, LILRB3, PLCB4, RPRML, IL12RB1, RANGRF, CD163, PPP1R14D, DPYSL4, S100A9, SNCG, FAM184A, RIPOR3, CASTOR2, KCTD19, PYGL, ITGAM, TMC8, NIM1K, NCKAP1L, IGF1R, CD8A, SH2D6, MUC17, TEX9, FCGR2A, HLA-DRA, GJA5, WFDC13, ZC3H11B, BTK, OSTN, MNDA, KAT6B, ARL11, RTKN2, IFIH1, MYOD1, GPR65, VENTX, MYB, ATP6V0D2, ADAMDEC1, CLEC7A, HLA-DQA1, LCP1, DCSTAMP, LGALS3BP, USP44, FCGR1A, ANKRD22, PNCK, SHANK2, PTPN6, GRHL3, CD300LF, SCARB1, CBS, SOWAHD, SAMD5, GARNL3, LY6H, CRTAM, ZNF483, SPTB, RASGRP4, WNK2, CCNE2, LCP2, BATF2, HSH2D, TCIRG1, IKZF1, MT3, LST1, HLA-DOA, DEF6, IL10, PLCE1, SPSB4, SNCB, CD274, IGLL5, AGMO, TMEM47, CD300E, CHAMP1, BCL11B, CXCR6, COL2A1, ZNF774, PDPN, SOX17, CFAP43, TTLL9, FCN1, CD4, IL2RA, SLC15A3, MYO1F, LAIR2, ANK2, MFNG, ICAM3, RORA, HLA-DMB, CD33, LILRA6, OAS1, C1QL4, COL27A1, UBD, SIGLEC1, MLANA, CLEC4E, RASGEF1A, LAT2, CCR2, KRT80, ZBP1, GIMAP2, CD7, TM4SF19, LILRB2, CCL8, RIPPLY3, MAST1, CCDC27, SLAMF7, NCCRP1, CD160, LGI2, GZMA, TAFA5, FGD2, EBI3, NCF4, TASL, DYRK2, GRM1, ZNF20, IL32, SUCNR1, CD209, ZNF385B, TNF, LY86, CCER2, FOXJ1, PHACTR3, CACNG4, SLC34A3, LDLR, TIPE2, SCN5A, STK26, NEURL3, ZNF460, TBXAS1, ABTB2, NFATC4, EMID1, SLC29A2, TMEM150B, PCED1B, AK4, CXCL9, FBN3, GIMAP6, NFIX, CBLN4, FAM90A1, CST3, PLEK, AHRR, HLA-DPA1, ECT2L, PHYHIP, RAP1GAP, SLC35E3, LRP2BP, C1QA, PCDHGB1, RIMKLA, ATP23, ARHGEF26, EMILIN3, ARL17A, CCR5, TET1, HBB, DOK2, GFRA3, FUT7, TMEM176A, FLRT1, PTGER1, BTBD18, ADPRHL1, GNA15, DNAH10, CYP24A1, ABI3BP, TMIGD3, CHGA, HLA-F, P2RY10, MUC1, TNFSF8, FAM194C, APOL1, LRRC2, EML6, CD52, CARD11, SLC18A2, MS4A4A, IRX5, SCML2, CYTH4, C1orf162, NFAM1, SNAP91, FASLG, EEF1A2, RNASE1, NLRP3, DCDC2B, CD5, ZNF385C, CMPK2, TCF23, ADA2, AQP9, RTP4, DLK1, LY96, SPDYE16, CAMKV, CHRNA3, DBNDD1, TIPE3, HLA-DQB1, PRPH, TCP11, GALNT16, LILRB1, TCEAL2, ARHGAP9, MLNR, ICOS, FCGR2B, CORO1A, CCL18, ESPN, RAET1L, RGS22, JPH3, ZNF713, AMOTL1, KIAA1958, TMEM179, BIN2, GNAZ, SSX2IP, SULT4A1, SOX9, HLA-DRB5, GPSM3, F10, ACSL5, LAIR1, SOX6, CCL4, AIF1, KIF21A, CEP70, NRK, CLCNKB, AMPH, POU5F1, CLEC4A, CD48, ZSWIM5, FGL2, IRAK1BP1, PLAAT4, C1QB, GSDMA, GRIK1, CFAP92, RSAD2, SIGLEC16, C3orf49, TRIM36, SLA2, ACSBG1, TM4SF1, CFAP251, NPC2, ARHGEF4, GIMAP5, CCKAR, GPRC5A, MS4A7, P2RY6, SQOR, AXDND1, RNASE6, KLHL23, GCNT7, DLG5, C5AR1, PKP1, PSMB10, CCRL2, ENHO, SLAMF6, HEATR4, TMEM176B, XK, BSN, ADAMTS17, P2RY13, APOBR, HLA-DMA, COL4A3, COL9A2, POU5F1B, CD3D, MAP3K15, SOWAHA, CD38, CCR1, PAX1, GIMAP4, CD68, RAMP3, APOE, GPR156, GNLY, GPR153, PVRIG, TSPOAP1, FOLR2, BCLAF1P2, MS4A6A, CAMKK1, C17orf113, DOCK2, A3GALT2, SLC22A1
